Paper: PMC10205410
Gene lists read by software from the paper's tables and supplementary files (Rummagene). Names were converted to human gene symbols, whatever the organism studied; row order is not kept.

Column: 7829286.f1.docx-0-Lasso
Caption: Figure S1: A network map of characteristic genes and effective drugs. Table S1: The characteristic genes were selected using three different machine learning methods. Table S2: The expression trends of immune cells in datasets GSE37250 and GSE19439  Click here for additional data file
Genes (24): BTG2, C3AR1, CCL2, CD14, CXCL10, CYBB, DCBLD2, EBI3, EMP3, F3, ICAM1, IL15, IL18RAP, ITGB3, KCNJ2, KLF6, OSM, SCARF1, SGMS2, SLC4A4, SPHK1, TLR2, TNFRSF1B, TNFRSF9

Column: 7829286.f1.docx-0-RF
Genes (10): CYBB, IFITM1, IL15, KCNJ2, LCK, OSM, RTP4, SLAMF1, TLR2, TNFSF10

Column: 7829286.f1.docx-0-SVM-RFE
Genes (28): CCRL2, CXCL10, CYBB, DCBLD2, EMP3, FZD5, GABBR1, GP1BA, ICAM1, IFITM1, IL15, IL18RAP, IL7R, ITGB3, KCNJ2, KIF1B, KLF6, LCK, MARCO, OSM, RTP4, SCARF1, SLAMF1, SPHK1, STAB1, TLR2, TNFAIP6, TNFSF10
